Paper: PMC7679461
Gene lists read by software from the paper's tables and supplementary files (Rummagene). Names were converted to human gene symbols, whatever the organism studied; row order is not kept.

Column: 41598_2020_76791_MOESM4_ESM.docx-0-Smoking
Caption: common mutated genes in non-smokers were EGFR, TP53, RB1, SDHA, RBM10, and TERT (Table **S2**)  Supplementary Table S2
Genes (215): VGLL3 GRM3 SOX2 EPHA5 KRAS EZH2 AURKA ERBB2 NSD1 CBFB PREX2 BRIP1 AXL PALB2 FRS2 KDM5C SMARCB1 DOT1L NRAS KIT RET STK11 BCL6 FANCA PTPN11 MYCN BLM NTRK1 TNK2 TSC1 RBM10 CCNE1 HDAC9 BRAF ARID1A GLI1 ZNF750 CHD2 CAMTA1 BRCA1 GLI3 SPEN PPP2R1A MUC16 RELA MAP3K13 FAM135B PRSS8 RICTOR NF1 ETV6 YES1 DICER1 MAGI2 KAT6A FGF14 USP6 EZR FLT3 EP300 XPO1 SMO GNAS ADGRA2 SMAD3 PIK3C3 LRP1B ROS1 KMT2D CDKN2B CDK12 TP63 EPHB1 BARD1 SETD2 INPP4B XRCC3 PLCG2 ERBB3 EMSY LRP2 FGF10 PIK3R2 PTEN FLCN PBRM1 VEGFA TRIO HCK CDK4 MCL1 PIK3CA BRD4 NKX2-1 RUNX1 CCND1 FAT1 RUNX1T1 RB1 APC MACC1 ERBB4 ARHGDIA DDR1 IL7R CDKN2A RANBP2 ZNF703 NOTCH4 FAT3 SMAD4 LZTR1 KLHL6 GRIN2A NOTCH2 MED12 FANCM TAF1 PIK3CB IRS2 SMARCA4 SDHA PRKCI EPHA3 ERCC1 MLH1 TRAF7 IKZF1 OBSCN TP53 ALK AXIN1 POLB BCL2L11 ERRFI1 CASP8 GATA6 NOTCH1 CARD11 NTRK3 CD1A ABCB1 FAT4 FGFR1 FBXW7 MST1R TET2 ETV1 COL1A1 ASXL1 AR KEAP1 NRG3 SLIT2 CD79A RAC1 B2M TNFAIP3 KMT2C AKT2 RIT1 TERT FGF19 NCOA2 MET NCOR1 ATRX DDR2 SRSF2 EGFR PMS2 KEL FANCD2 FUS DIS3 MAP2K4 PDGFRA FGF3 PTCH1 SF3B1 BCR SS18 SPTA1 CYLD MYC ARID1B RAD51B CIC MDM2 BRCA2 WT1 TET1 POLE MEN1 ZNF217 REL ARID2 TCF7L2 MAP2K1 SPINK1 TBX3 CCND3 CTNNB1 NOTCH3 ATM DNMT3A TSHR FLT4 FGF4 FEV ERG NFE2L2 SETBP1 HMGA2 CREBBP

Column: 41598_2020_76791_MOESM4_ESM.docx-0-Nonsmoking
Caption: common mutated genes in non-smokers were EGFR, TP53, RB1, SDHA, RBM10, and TERT (Table **S2**)  Supplementary Table S2
Genes (236): AKT2 MDM2 PIK3CD NKX2-1 PTCH1 FLI1 DICER1 LRP1B VEGFA CTNNB1 MED12 NOTCH4 SRMS RB1 ROCK1 CHD4 QKI RELA REV3L RUNX1T1 WT1 FANCL TP63 EWSR1 TSHR ABL1 HDAC9 PRSS8 NF2 ITK CHEK1 MUC16 GRM3 SMARCA4 RSPO2 TRIO TNFRSF14 CDK6 LRP1 MLH1 RHOA ERRFI1 ERBB2 RUNX1 KEL TOP1 APOBEC3B LIMK1 BRCA2 TERT SOX2 BRIP1 NFE2L2 TET2 TYRO3 FGF3 ARHGEF17 OBSCN BCL6 AKT3 FGF19 U2AF1 FANCG PTEN EPHA7 AR NCOR1 NCOA2 EGFR ATM RARA SRC RAD52 PREX2 NET1 KDM5C BCR RAD54B KMT2C KMT2D NTRK3 CYP2D6 WEE1 PIK3CB MYOD1 MYC GRIN2A PARP4 MTAP GATA6 GLI1 TSC1 MAGI2 SPEN ZNF217 TGFBR2 SPTA1 ARHGEF3 PMS2 FANCF TSC2 SMAD4 MST1R CUL3 BRAF GLI2 FGF5 CIC MACC1 TP53 INPP4B SLIT2 MSH6 DPYD PDGFRB PIK3C2G RPTOR PAX5 NRG3 FGFR3 ERBB3 GLI3 ARAF APC LRP2 MAP3K1 FRS2 PALB2 BRCA1 FGF4 LZTR1 PDGFB TMPRSS2 MSH2 CAMTA1 MUTYH MAP3K13 FLT4 DNMT3A POLE FANCA RBM10 MYCL PTK6 AKT1 KDM5A CHD2 KDR TENT5C PDK1 CFTR EP300 ETV5 ARHGEF10 CDKN2A GNAS BCOR FANCC PBRM1 MTOR STK11 TIE1 CBFB SF3B1 FAT4 ETV6 PDGFRA ATRX TNFSF11 ARFRP1 TBX3 USP6 TSPAN31 FH FUS RAD21 REL TFEB CRLF2 CCND1 ARID2 IL7R HMGA2 FAM135B CDKN1A MET TAF1 RAD50 FGF10 PIK3C2B ETV1 RET NF1 ARHGEF25 FANCD2 CDK4 FAT3 ERBB4 BCL2L11 NOTCH3 CD1A FGF1 KLHL6 WRN SKP2 CUL4A CREBBP FGFR2 PIK3CA CDKN2B CARD11 PARP1 HGF SDC4 CCND3 SETBP1 PBX1 SDHA KRAS SETD2 AURKA NTRK1 SPINK1 CDK12 TFE3 EPHA6 INHBA HSD3B1 DNMT3B XIAP ALK RAC1 PIK3CG ROS1 KEAP1 DDR1

Column: 41598_2020_76791_MOESM3_ESM.docx-0-Genes
Caption: 96 (4.3%) were fusions/rearrangements, and 28 (1.3%) were gene homozygous deletions (Fig. 2, Table **S1**)  Supplementary Table S1
Genes (387): MTOR DIS3 STK24 SND1 NOTCH3 BRD4 TFE3 XPO1 EZH2 PREX2 CYLD NOTCH1 SDC4 SDHA MGMT ERBB4 ARHGDIA CRLF2 FBXW7 WEE1 ARHGEF10 TCF7L2 TFEB FGF3 EPHA6 SPOP EZR RICTOR HSD3B1 GNAS FGF5 KIT RIT1 JAK2 PDK1 TET1 NOTCH4 USP6 WRN RAD51B PAK3 NTRK1 RAC1 PRKCI ZNF217 PIK3C2B PDCD1LG2 BCOR CASP8 ERBB2 PAK1 FANCM SPINK1 MYC TGFBR1 KEL FAT1 SPTA1 NF2 PBRM1 RAD50 ARID1B SKP2 AKT3 FANCA TGFBR2 FANCF TRIO GRM3 IKZF1 TOP2A FGFR1 SRMS LRP1B ETV4 NKX2-1 MTAP EPHB4 TSC2 FGF14 FANCC YAP1 RAD51 EPHA3 MAP4K5 FANCD2 SRC CREB3L2 SMARCA4 TSC1 CCND1 KDM5A RNF43 PKD2 ASXL1 CDH1 CCND3 KMT2C MAP2K4 FOXL2 U2AF1 PPP2R1A CDKN2A BCR ITK ERBB3 ERRFI1 PIK3C3 BRCA2 MAP3K13 HSP90AA1 TIE1 CUL3 BCORL1 BRCA1 INPP4B CDKN2B CREBBP RAD21 SS18 RSPO2 GABRA6 ERG EPHB1 PRSS1 MCL1 CRKL ARID1A CARD11 NSD1 KAT6A FGF4 INHBA MPL PLCG2 XRCC3 POLB SUFU STAT6 REV3L PTK2 CHEK1 FANCG HCK BLM NOTCH2 STK11 KDM6A NFIB BCL6 MET CD1E FLI1 FAT4 ROS1 AMER1 NRAS KDM5C DAXX AKT2 SRGAP1 LIMK1 STAG2 MLH1 RHOA AXIN1 COL1A1 ARAF ABCB1 TOP1 RELA AXL PDGFRB BCL2L2 BARD1 RUNX1 NF1 CSNK1A1 TNFSF13B NPM1 MSH2 ERCC1 JAK3 SMAD3 TYRO3 AKT1 TSPAN31 ATR TP63 DOT1L TSHR YES1 ZNF750 PDGFB MED12 REL B2M RAD52 TRAF7 TERT PIK3CG PTK6 ETV1 FGFR3 CBFB FLCN DICER1 HGF FGF19 FANCL BTK ARFRP1 TMPRSS2 OBSCN PIK3CB PARP4 SF3B1 PARP1 DDR2 MYCL AR RUNX1T1 FAM135B PDGFRA CDK4 RECQL4 EMSY QKI TNFSF11 H3-3A MUTYH EPHA5 SMARCB1 KEAP1 ESR1 NET1 DDR1 FUS LCK VEGFA CD1A FGF10 ETV6 AURKA SETD2 KRAS DNMT3A MEN1 PMS2 ETV5 ARHGEF17 CD79A GLI2 RPTOR TENT5C DPYD FLT4 CEBPA FGF1 ATRX MDM2 ATM CDK6 ADAM29 PIK3CA FOS CDK12 KMT2D GATA6 CALR TBX3 TAF1 CD36 PARP3 BRAF TNK2 FRS2 CTNNB1 NR4A3 SOX2 PIK3C2G MYCN PTCH1 CAMTA1 SRSF2 TET2 GATA3 WT1 PTPN11 ROCK1 RAD54L MAP3K1 HMGA2 PBX1 MSH6 BIRC3 FH RET CHD4 IL7R SMAD4 SPEN IRF4 LRP2 GRIN2A BRIP1 PTEN MAGI2 ZNF703 ADGRA2 FEV EGFR CUL4A ALK IRS2 CFTR KDR FAT3 ARHGEF3 NRG3 KLHL6 MUC16 SETBP1 LRP1 CYP2D6 DNMT3B PRKDC NTRK3 IGF1R NFE2L2 LZTR1 CCNE1 APC RB1 PRSS8 ARHGEF25 XIAP IGF2 RANBP2 MACC1 SMO PALB2 HDAC9 CDKN1A NCOA2 MST1R RARA EP300 MAP2K1 STAT3 TP53 CRBN EWSR1 RAD54B MYD88 PIK3CD CIC RAF1 EPHA8 VHL EPHA7 CHEK2 APOBEC3B NSD2 FLT3 MYOD1 FUBP1 RBM10 BCL2L11 CHD2 CD274 SLIT2 POLE VGLL3 GLI1 ABL1 SDHB TNFAIP3 ARID2 PIK3R2 GLI3 PAX5 TNFRSF14 NCOR1 CD22 FGFR2 MR1
